Paper: PMC8482632
Source: Rummagene, which extracts columns of genes from supplementary tables. Genes are given as human symbols even where the study used another organism, and not in the table's order.

Column: 13046_2021_2103_MOESM4_ESM.xlsx-Clones-cDNA_clones
Caption: 786O, A**4**  Additional file 4: Suppl Table 4
Genes (15): ARNT, CTCF, EPAS1, ETS1, FBP1, HIF1A, LEF1, MAZ, MYC, NCOA3, PARP1, PFKFB4, RUNX1, SPI1, TCF4

Column: 13046_2021_2103_MOESM4_ESM.xlsx-Antibodies-Antibodies_in_immunohistochemistry
Caption: 786O, A**4**  Additional file 4: Suppl Table 4
Genes (10): ANXA2, FBP1, FLT1, G6PD, HIF1A, NCOA3, PDGFRA, PECAM1, PFKFB4, TKT

Column: 13046_2021_2103_MOESM1_ESM.xlsx-Different_Gene-Gene_Symbol
Caption: and normal samples were collected from patients with clear-cell renal cell carcinoma during November 20**1**  Additional file 1: Suppl Table 1
Genes (1926): AASS, ABAT, ABCA1, ABCA6, ABCA8, ABCB1, ABCC3, ABCC5, ABCG1, ABHD14A-ACY1, ABHD17C, ABI2, ABL2, ABLIM3, ACAA1, ACAD11, ACAD8, ACADM, ACADSB, ACAT1, ACE2, ACKR3, ACKR4, ACLY, ACOT11, ACOX2, ACSF2, ACSL4, ACSM2A, ACSM2B, ACSM3, ACTN1, ACTN4, ACTR2, ACY1, ADA2, ADAMTS4, ADAMTS5, ADAMTSL4, ADD3, ADGRE2, ADGRF5, ADGRG1, ADGRG2, ADGRL1, ADGRL4, ADGRV1, ADH1A, ADH1B, ADH1C, ADH6, ADI1, ADM, ADORA1, ADORA3, AEN, AFAP1L1, AFAP1L2, AFM, AFMID, AGMAT, AGR2, AGXT2, AHNAK2, AHR, AIF1L, AJAP1, AK3, AK4, AKIP1, AKIRIN1, AKR1C1, AKR7A3, ALAD, ALAS1, ALB, ALDH1B1, ALDH1L1, ALDH3A2, ALDH4A1, ALDH5A1, ALDH6A1, ALDH8A1, ALDOB, ALDOC, ALOX5, ALPK2, ALS2CL, AMOT, ANGPT2, ANGPTL2, ANGPTL3, ANGPTL4, ANK2, ANK3, ANO4, ANXA3, ANXA4, ANXA9, AOPEP, AOX1, AP1M2, APBB1IP, APLN, APOBEC3C, APOC1, APOD, APOL1, APOL2, APOL6, APOLD1, APOM, APOO, APP, AQP1, AQP2, AQP3, AQP6, AQP7, AQP9, ARG2, ARHGAP11A, ARHGAP11B, ARHGAP15, ARHGAP24, ARHGAP25, ARHGAP28, ARHGAP30, ARHGAP42, ARHGAP8, ARHGAP9, ARHGDIB, ARHGEF3, ARHGEF6, ARL10, ARL4C, ARL4D, ARMH4, ARNT2, ARRDC3, ASAP1, ASAP2, ASRGL1, ASS1, ATG16L1, ATM, ATP1A1, ATP1B1, ATP1B2, ATP2C1, ATP5F1A, ATP5F1B, ATP5IF1, ATP5MC3, ATP5MG, ATP6V0A4, ATP6V0D2, ATP6V1A, ATP6V1B1, ATP6V1C2, ATP6V1H, ATPAF1, AUH, AVPR1A, AZGP1, B2M, B3GNT5, B4GALNT2, BAG1, BAMBI, BARX2, BAZ1A, BBOX1, BCAM, BCAT1, BCKDHB, BDH1, BDH2, BEST1, BEX1, BEX2, BEX3, BEX4, BEX5, BHLHE41, BHMT, BICC1, BICDL1, BID, BIRC3, BKGD, BLNK, BMP7, BPHL, BRCC3, BSPRY, BST2, BTC, BTG1, BTG2, BTN3A1, BTN3A2, BTN3A3, C12orf75, C18orf54, C1QA, C1QB, C1QC, C1QTNF3, C1R, C1S, C1orf115, C1orf116, C1orf162, C1orf226, C2, C3, C3AR1, C3orf52, C4A, C4B, C4B_2, C5AR1, C6orf136, C7, CA12, CA2, CA9, CACNA2D2, CACNA2D3, CACNA2D4, CADPS2, CALB1, CALCRL, CALHM6, CALU, CAMK1D, CAMK2N1, CANX, CAPN12, CAPN5, CARD16, CARD8, CARMIL1, CASP1, CASP12, CASP4, CASZ1, CAV1, CAV2, CAVIN1, CAVIN3, CBR1, CCDC102B, CCDC148, CCDC181, CCDC198, CCDC88A, CCL28, CCL4, CCL4L1, CCL4L2, CCL5, CCN2, CCNA2, CCNB1IP1, CCND1, CCRL2, CD14, CD163, CD1D, CD209, CD300A, CD36, CD38, CD3D, CD4, CD40, CD44, CD48, CD53, CD68, CD70, CD74, CD80, CD84, CD86, CD8A, CD9, CD93, CD96, CDC14A, CDC14B, CDC50B, CDC6, CDCA2, CDCA7L, CDH1, CDH13, CDH16, CDH2, CDH3, CDH6, CDK14, CDK17, CDK18, CDKL2, CDKN1C, CDKN2C, CDS1, CEACAM1, CEBPA, CELF2, CEMIP2, CENPF, CEP170, CEP290, CEP43, CEP76, CES3, CES4A, CFAP221, CFAP70, CFAP96, CFB, CGAS, CGN, CGNL1, CHGB, CHI3L1, CHN2, CHORDC1, CHP1, CHPT1, CHST11, CHST15, CHSY1, CIP2A, CKAP2, CKB, CKLF, CKLF-CMTM1, CKMT1A, CKMT1B, CLCN5, CLCNKA, CLCNKB, CLDN10, CLDN11, CLDN16, CLDN19, CLDN4, CLDN7, CLEC2B, CLEC2D, CLEC7A, CLIC2, CLIC5, CLMN, CLNK, CLSTN2, CLTRN, CLYBL, CMTM2, CMTM4, CNDP2, CNNM2, CNTLN, CNTN1, CNTN3, COBLL1, COL15A1, COL1A1, COL1A2, COL21A1, COL23A1, COL28A1, COL3A1, COL4A1, COL4A2, COL4A3, COL4A4, COL4A5, COL4A6, COL5A1, COL5A2, COL6A3, COL8A1, COLGALT1, COMMD8, COQ3, CORO1A, CORO1C, COX11, COX8A, COXFA4, COXFA4L2, CP, CPA3, CPAMD8, CPE, CPEB2, CPM, CR1, CR1L, CRABP1, CRHBP, CRIPTO, CRIPTO3, CRYAA, CRYAB, CRYL1, CRYM, CRYZ, CSF1R, CSRP1, CTDSPL, CTHRC1, CTNNAL1, CTSH, CTSS, CTSV, CTXN3, CUBN, CX3CR1, CXCL10, CXCL12, CXCL14, CXCL9, CXCR4, CYBA, CYBB, CYCS, CYFIP2, CYP1B1, CYP26B1, CYP27B1, CYP2B6, CYP2J2, CYP3A7, CYP3A7-CYP3A51P, CYP4A11, CYP4A22, CYP4F2, CYP4F3, CYP51A1, CYREN, CYRIA, CYS1, CYSLTR1, CYSTM1, DACH1, DAG1, DAO, DAPP1, DARS1, DBT, DCDC2, DCLK1, DCN, DCXR, DDAH1, DDB2, DDC, DDIT4, DDN, DDX60L, DEFB1, DEGS1, DENND1A, DEPP1, DEPTOR, DERL1, DGKD, DHRS11, DHRS4, DHRS4L2, DHRS9, DIAPH2, DIO1, DIRAS2, DISC1, DLD, DLL4, DMKN, DMRT2, DNAAF11, DNAH11, DNAJB1, DNAJC12, DNAJC16, DNASE1, DNASE1L3, DNMBP, DOC2A, DOCK10, DOCK2, DOCK8, DPEP1, DPP6, DPYS, DRAM1, DRC11, DRICH1, DSG2, DSP, DSTN, DTX3L, DUSP10, DUSP4, DUSP9, DXO, DYSF, ECHDC1, ECHDC3, ECHS1, ECI2, ECRG4, ECSCR, EDA2R, EDIL3, EDN1, EEF1A1, EEIG1, EFHD1, EFHD2, EGF, EGFR, EGLN3, EHD2, EHD3, EHF, EIF3K, EIF4A1, EIF4EBP1, EIF5, ELF3, ELL2, ELMO1, ELP5, EMB, EMCN, EMX1, EMX2, ENAM, ENO2, ENOX1, ENPP1, ENPP3, ENPP5, ENTPD1, ENTPD5, EOMES, EPB41, EPB41L1, EPB41L4B, EPB41L5, EPCAM, EPCIP, EPHX2, EPOR, ERGIC1, ERLIN1, ERMP1, ERP27, ERP29, ERVMER34-1, ESM1, ESRP2, ESRRG, ETFRF1, ETNK2, ETS1, ETV1, EVA1C, EVI2A, EVI2B, EXOSC7, EXPH5, EZH2, F3, F5, F8, FABP1, FABP3, FABP5, FABP7, FAM107A, FAM107B, FAM13A, FAM151A, FAM153A, FAM167A, FAM169A, FAM171A1, FAM47E, FAM91A1, FANCI, FARP1, FAS, FBLN1, FBLN5, FBN1, FBP1, FBXL16, FBXO16, FBXO21, FCAMR, FCER1G, FCGR1A, FCGR2A, FCGR2B, FCGR2C, FCGR3A, FCGR3B, FDFT1, FECH, FEM1C, FERMT3, FGA, FGB, FGF1, FGF11, FGF13, FGF9, FGFR2, FGFR3, FGG, FGL2, FHL1, FHOD3, FIBIN, FIP1L1, FKBP10, FLRT1, FLRT3, FLT1, FMO1, FMO3, FMO4, FMO5, FN1, FNDC3B, FNIP1, FOLR1, FOLR2, FOXC1, FOXI1, FOXQ1, FPR3, FRAS1, FREM2, FRK, FRRS1, FRY, FSCN1, FSTL1, FSTL4, FUT3, FUT6, FXYD2, FXYD4, FXYD6, FXYD6-FXYD2, FYB1, FYB2, FZD7, G0S2, G6PC1, GAB3, GABARAPL1, GABBR1, GABRB3, GABRE, GADD45A, GAL3ST1, GAL3ST4, GALNT1, GALNT14, GAS1, GAS2L3, GASK1B, GATA2, GATA3, GATM, GBA1, GBA3, GBP1, GBP2, GBP4, GBP5, GCH1, GCNT4, GCSH, GDF15, GGACT, GGH, GGT6, GGTA1, GHITM, GIMAP2, GIMAP4, GIT2, GJA1, GJA5, GJC1, GK, GLDC, GLIPR1, GLRX5, GLS, GLYAT, GLYATL1, GMFG, GMPR, GNA13, GNAI1, GNAO1, GNB4, GNLY, GOT1, GOT2, GP2, GPAT3, GPC3, GPD1, GPD1L, GPHN, GPM6B, GPNMB, GPR160, GPR183, GPR34, GPR65, GPRASP1, GPRC5A, GPRC5B, GPT2, GPX3, GPX8, GRAMD1B, GRAMD1C, GRAMD4, GRB14, GRB7, GRHPR, GSAP, GSTA1, GSTCD, GSTM3, GSTM4, GSTO2, GUCY1B1, GULP1, GXYLT2, GYPC, GYS1, GZMA, GZMH, GZMK, H1-5, H2AC11, H2BC12, H2BC14, H2BC9, H3C2, H3C4, HABP4, HACD3, HADH, HADHB, HAO2, HAUS6, HAVCR1, HAVCR2, HCK, HCLS1, HECW2, HEY1, HGD, HIBADH, HIF1A, HIGD1B, HILPDA, HINT3, HK2, HLA-A, HLA-B, HLA-C, HLA-DMA, HLA-DMB, HLA-DOA, HLA-DPA1, HLA-DPB1, HLA-DQA1, HLA-DQA2, HLA-DQB1, HLA-DRA, HLA-F, HLA-G, HLF, HMGB1, HMGCS2, HMOX1, HNF4A, HNRNPM, HOGA1, HOMER1, HOMEZ, HOXB2, HOXB3, HOXB5, HOXB6, HOXB7, HOXB8, HOXB9, HOXD10, HOXD11, HOXD8, HOXD9, HP, HPD, HPGD, HPS3, HRH1, HRH2, HS3ST3B1, HS6ST1, HS6ST2, HSD11B2, HSD17B12, HSD3B7, HSF4, HSPA13, HSPA1A, HSPA1B, HSPA4, HSPA6, HSPA8, HSPB8, HTATIP2, HYAL1, HYKK, ID4, IDH2, IDNK, IDO1, IFI16, IFI27, IFI44, IFI44L, IGF2, IGF2BP2, IGF2BP3, IGFBP2, IGFBP3, IGFBP5, IGFBP7, IGSF11, IGSF3, IGSF6, IKBIP, IKZF1, IKZF3, IL10RA, IL16, IL17RB, IL17RD, IL20RB, IL23A, IL2RA, IL2RB, IL2RG, IL32, IL33R, IL7, ILDR1, INHBB, INPP5D, INPP5J, INS-IGF2, INTS6L, IQGAP2, IRF2BPL, IRF6, IRF8, ISCU, ISG20, ITGA4, ITGA5, ITGAL, ITGAM, ITGAX, ITGB2, ITGB3, ITGB6, ITGB8, ITLN1, ITM2C, IYD, JAK3, KCNE3, KCNE4, KCNH6, KCNJ1, KCNJ10, KCNJ13, KCNJ15, KCNJ16, KCNJ2, KCNK3, KCNMA1, KCNMB2, KCNN3, KCNRG, KCNV2, KCTD1, KCTD6, KIAA1549L, KIF11, KIF13B, KIF16B, KIF2A, KIF9, KIT, KITLG, KL, KLHDC9, KLHL13, KLHL3, KLK1, KLK6, KLK7, KLRC4-KLRK1, KLRK1, KNG1, KNL1, KNTC1, KRABD3, KRT7, L1CAM, LACC1, LAD1, LAIR1, LAMA2, LAMA4, LAMB1, LAMC1, LAPTM4B, LAPTM5, LCP1, LCP2, LDHA, LDHB, LDHD, LDLR, LDLRAD3, LEF1, LGALS1, LGI4, LGR4, LHFPL2, LIFR, LILRB1, LILRB2, LIMCH1, LIPA, LIPG, LIPH, LIX1, LLGL2, LMO3, LMO7, LNPK, LOC102724652, LONRF2, LOX, LOXL2, LPAR5, LPAR6, LPCAT1, LRATD2, LRP1, LRP11, LRP6, LRRC19, LRRC41, LRRD1, LRRFIP1, LST1, LTO1, LUM, LY6E, LY86, LY96, LYN, LYPLAL1, LYZ, LZTS3, MAFB, MAGEE1, MAGI1, MAGI2, MAGI3, MAL, MAL2, MALL, MAN1C1, MANSC1, MAOA, MAP1B, MAP3K15, MAP3K20, MAP3K7CL, MAP4K3, MAP4K4, MAP7, MAP7D2, MAP7D3, MAPK10, MAPK1IP1L, MAPK4, MARCHF1, MARCHF9, MARCKS, MARVELD2, MASP1, MATN2, MAZ, MBOAT2, MCAM, MCTP1, MCTP2, MCUB, MDK, MDM2, MECOM, MEDAG, MEST, MET, METTL26, MFAP3, MFAP3L, MFHAS1, MICAL3, MICU2, MIOX, MIS18BP1, MLKL, MME, MMP12, MMP7, MMUT, MNDA, MOB1B, MOCS2, MORN4, MOXD1, MPC1, MPEG1, MPP7, MPPED2, MPZL2, MRC1, MRGPRF, MRO, MROH7, MRPL33, MRPS6, MS4A14, MS4A4A, MS4A6A, MS4A7, MSI2, MSR1, MSRA, MST1, MT-ND1, MT1F, MT1G, MT1H, MT1X, MTARC2, MTCL1, MTERF4, MTMR10, MTMR11, MTURN, MUC1, MUC13, MUC15, MYC, MYCN, MYEOV, MYH10, MYL3, MYO3B, MYO5C, MYO6, MYOC, MYOF, NAMPT, NAP1L2, NAPEPLD, NAPSA, NAV2, NBN, NCEH1, NCKAP1L, NCOA7, NDC80, NDNF, NDRG1, NDRG2, NDUFS1, NDUFS2, NEBL, NEDD4, NEDD4L, NEFL, NEK6, NELL1, NETO2, NFASC, NFAT5, NFATC2, NHSL1, NHSL3, NID1, NIFK, NINL, NKD1, NKG7, NLGN1, NLRC5, NMI, NNMT, NNT, NOS1, NOX4, NPAS3, NPHS2, NPNT, NPR3, NPY1R, NR0B2, NR3C1, NR3C2, NR4A1, NRP1, NRP2, NT5C2, NT5DC3, NTM, NTN4, NTNG1, NTRK2, NUAK2, NUDT4, NUDT4B, NUPR1, NUSAP1, OAS1, OAS2, OAS3, OBI1, OCLN, OGDHL, OLFML2A, OLFML2B, OR5M1, ORAI3, OSMR, OVOL1, OXCT1, P2RX7, P2RY1, P2RY8, P4HA1, P4HA2, P4HB, PABIR1, PABPC4L, PACRG, PADI2, PAG1, PAH, PAK6, PANK1, PAPPA, PAPPA2, PAQR5, PARD6B, PARM1, PARP14, PARP15, PAX8, PBLD, PBX1, PCBP2, PCCA, PCCB, PCDH1, PCDH17, PCDH9, PCDHA1, PCDHA10, PCDHA11, PCDHA12, PCDHA13, PCDHA2, PCDHA3, PCDHA4, PCDHA5, PCDHA6, PCDHA7, PCDHA8, PCDHA9, PCDHAC1, PCDHAC2, PCDHGA1, PCDHGA10, PCDHGA11, PCDHGA12, PCDHGA2, PCDHGA3, PCDHGA4, PCDHGA5, PCDHGA6, PCDHGA7, PCDHGA8, PCDHGA9, PCDHGB1, PCDHGB2, PCDHGB3, PCDHGB4, PCDHGB5, PCDHGB6, PCDHGB7, PCDHGC3, PCDHGC4, PCDHGC5, PCK1, PCK2, PCLO, PCSK6, PCYOX1, PDCD1LG2, PDE10A, PDE1A, PDGFD, PDGFRA, PDHA1, PDHB, PDK1, PDLIM1, PDLIM3, PDZK1, PDZRN3, PEBP1, PECAM1, PEG3, PELI2, PEPD, PEX7, PFKFB2, PFKFB4, PFKM, PFKP, PFN2, PGF, PGM2L1, PHB1, PHGDH, PHKA2, PHLDA3, PHYH, PHYHIPL, PIGR, PIK3R3, PIK3R5, PIP4K2C, PIP5K1B, PIPOX, PITPNM3, PJA1, PKHD1, PKIB, PKM, PKP4, PLA1A, PLA2G4F, PLA2G7, PLA2R1, PLAG1, PLAGL2, PLAT, PLCD4, PLCE1, PLCL1, PLCL2, PLEK, PLEKHA6, PLEKHB1, PLEKHB2, PLEKHH2, PLG, PLIN2, PLK2, PLLP, PLOD2, PLOD3, PLPBP, PLPPR1, PLS1, PLS3, PLTP, PLVAP, PLXDC1, PLXNB1, PLXNC1, PMP22, PNCK, PNMA2, PNMA8A, PNP, PNPLA4, PNPO, PODXL, POFUT4, POSTN, POU5F1, PPA2, PPARGC1A, PPFIA4, PPIL6, PPM1H, PPP1R12B, PPP1R18, PPP1R1A, PPP1R3B, PPP1R3C, PPP1R3G, PPP2CB, PRC1, PRDM1, PRDM10, PRDM16, PRDX3, PRDX4, PRELID2, PREX2, PRF1, PRICKLE1, PRIMA1, PRKAB1, PRKCA, PRKD1, PRKN, PRLR, PRODH2, PROM1, PROM2, PROS1, PRR15, PRR15L, PRR5, PRR5-ARHGAP8, PRRT2, PRRX1, PRSS8, PRTG, PRUNE2, PSAT1, PSMB7, PSMB8, PSMB9, PTCH1, PTGER3, PTGER4, PTGFR, PTGS1, PTH1R, PTHLH, PTPN13, PTPN21, PTPN22, PTPN3, PTPRC, PTPRD, PTPRE, PTPRO, PXDN, PXK, PXMP2, PYGL, QDPR, QPRT, RAB11FIP2, RAB11FIP4, RAB25, RAB29, RAB3IP, RAB40B, RAB42, RAC2, RAD23B, RAD54B, RAD54L, RALBP1, RALGPS1, RANBP3, RANBP3L, RAP1GAP, RAP1GAP2, RAP2B, RAPGEF3, RAPGEF6, RARRES2, RASA3, RASL11B, RASSF2, RASSF5, RASSF8, RBBP8, RBM47, RBP7, RBPJ, RCAN1, RCAN2, RCSD1, RDH10, RDH12, REEP5, REN, RERG, RERGL, RFLNB, RGCC, RGL3, RGN, RGS1, RGS10, RGS19, RGS5, RHBG, RHCG, RHOBTB3, RIC3, RIDA, RIOX2, RNASE6, RNASET2, RND3, RNF145, RNF150, RNF152, RNF180, RP1, RPA4, RRAGD, RRM2, RSAD2, RTP4, RUMY1, RUMY2, RUMY3, RUMY4, RUNX1, RUNX3, RUSF1, S100A14, S100A2, S100A8, SAA1, SAA2, SAA2-SAA4, SAMD12, SAMD3, SAMD5, SAMD9L, SAMHD1, SAP30, SASH3, SAT2, SC5D, SCARB1, SCD, SCD5, SCIN, SCN2A, SCN3A, SCNN1A, SCNN1B, SCNN1G, SCOC, SCPEP1, SCRN1, SDC1, SDC4, SDHAF3, SDHB, SDHC, SDHD, SDS, SEC24A, SEL1L3, SELE, SELENBP1, SEMA3G, SEMA5A, SEMA5B, SEMA6A, SEMA6D, SEPHS2, SERPINA1, SERPINA5, SERPINB8, SERPINB9, SERPINE1, SERPINF1, SERPINH1, SETBP1, SETD7, SFRP1, SFRP2, SFXN2, SGK2, SGMS1, SH3BGRL2, SH3BP2, SH3BP4, SH3PXD2B, SH3YL1, SHISA3, SHISA9, SHMT1, SHMT2, SHROOM3, SIAE, SIGLEC1, SIM2, SIPA1L2, SIRPA, SLA, SLAMF6, SLAMF7, SLAMF8, SLC10A5, SLC12A1, SLC12A3, SLC13A1, SLC13A2, SLC13A3, SLC14A1, SLC15A2, SLC15A3, SLC15A4, SLC16A1, SLC16A10, SLC16A12, SLC16A3, SLC16A4, SLC16A7, SLC16A9, SLC17A1, SLC17A3, SLC17A4, SLC1A3, SLC1A4, SLC20A2, SLC22A11, SLC22A13, SLC22A3, SLC22A6, SLC22A7, SLC22A8, SLC25A10, SLC25A25, SLC25A27, SLC25A29, SLC25A3, SLC25A30, SLC25A33, SLC25A35, SLC25A4, SLC25A5, SLC27A2, SLC28A1, SLC2A1, SLC2A11, SLC2A12, SLC2A14, SLC2A3, SLC2A5, SLC30A2, SLC34A1, SLC35G2, SLC36A2, SLC37A2, SLC38A1, SLC38A11, SLC39A14, SLC41A2, SLC43A3, SLC44A4, SLC47A2, SLC48A1, SLC4A1, SLC4A7, SLC4A9, SLC51B, SLC5A12, SLC5A3, SLC60A1, SLC6A19, SLC6A3, SLC7A5, SLC7A7, SLC7A8, SLC7A9, SLC8A1, SLC9A2, SLC9A9, SLCO2B1, SLF1, SLFN11, SLFN5, SLIT2, SMARCA2, SMARCC1, SMC4, SMDT1, SMIM24, SMIM3, SMIM5, SMPDL3A, SMTNL2, SMYD4, SNIP1, SNRPN, SNURF, SNX10, SNX33, SOBP, SOCS2, SOD2, SORBS1, SORCS1, SORCS3, SORD, SORL1, SORT1, SOST, SOSTDC1, SOWAHC, SOX6, SP140, SPACA9, SPAG4, SPAG5, SPARC, SPARCL1, SPATA18, SPATA6, SPIN1, SPINT1, SPOCK1, SPOCK2, SPON2, SPRY1, SPTBN2, SPX, SRGN, SSPN, SSUH2, ST3GAL6, ST6GAL1, ST6GALNAC2, ST6GALNAC3, ST8SIA4, STAB1, STAB2, STAMBPL1, STC1, STC2, STEAP2, STEAP4, STK17B, STK32A, STK39, STK4, STMN3, STOM, STOX1, STRA8, STS, SUCLA2, SUCLG1, SUCLG2, SUCNR1, SULT1C2, SUOX, SUSD1, SUSD4, SVIP, SYNE1, SYNJ2BP, SYNM, SYT1, SYT7, TACSTD2, TAF1D, TAF9B, TAP1, TAPBP, TAS2R19, TAS2R43, TAS2R45, TBC1D1, TBC1D4, TBC1D9, TBL1XR1, TBX3, TBXAS1, TCAF2, TCAIM, TCEAL2, TCF19, TCF21, TCF4, TCIM, TCIRG1, TEK, TENT5B, TES, TFAP2B, TFCP2L1, TGFA, TGFBI, TGFBR3, TGM2, TGOLN2, THBS2, THEMIS2, THRB, THSD4, THSD7A, TICAM2, TIMP1, TIMP3, TINAG, TLE2, TLE4, TLL1, TLR2, TLR3, TM4SF1, TM4SF18, TMC4, TMCC1, TMCC2, TMED4, TMED7-TICAM2, TMEM106A, TMEM116, TMEM132A, TMEM135, TMEM140, TMEM144, TMEM150C, TMEM171, TMEM174, TMEM178A, TMEM200C, TMEM245, TMEM45A, TMEM50B, TMEM52B, TMEM72, TMEM74B, TMEM91, TMEM92, TMPRSS2, TMPRSS4, TMSB10, TMT1A, TNFAIP3, TNFAIP6, TNFAIP8, TNFRSF11B, TNFRSF19, TNFRSF21, TNFRSF9, TNFSF13B, TNFSF8, TNNC1, TNNT2, TOB1, TOM1L1, TOM1L2, TOX3, TPCN1, TPD52L1, TPD52L2, TPM1, TPMT, TPP1, TPSAB1, TPSB2, TRAF3IP2, TRAF4, TRAM1L1, TREM1, TREM2, TRIB3, TRIM13, TRIM2, TRIM22, TRIM59, TRIM6, TRPM3, TRPV2, TSC22D3, TSPAN1, TSPAN13, TSPAN2, TSPAN33, TSPAN6, TSPAN7, TSPAN8, TSPOAP1, TSPYL1, TSPYL4, TST, TTC39A, TUB, TUBB2A, TUBB2B, TUBB6, TYMS, TYROBP, UBD, UBE2D2, UCHL1, UCHL5, UGT1A1, UGT1A10, UGT1A3, UGT1A4, UGT1A5, UGT1A6, UGT1A7, UGT1A8, UGT1A9, UGT2B7, UGT3A1, UGT8, UMOD, UNC13B, UNC5B, UQCRC1, UQCRFS1, UQCRH, USP2, USP46, VAMP4, VASH1, VAV3, VCAM1, VCAN, VCF2, VDR, VEGFA, VEPH1, VIM, VMP1, VNN2, VSIG1, VSIG4, VTCN1, VTI1B, VWA8, VWC2L, VWCE, VWF, WASF3, WDR72, WIPF1, WLS, WNK1, WNK4, WSB1, WT1, WWC1, XPNPEP2, XXYLT1, YAP1, YEATS2, YWHAE, YY1, ZBED11, ZBTB24, ZBTB46, ZDHHC2, ZDHHC3, ZDHHC6, ZFP28, ZFYVE16, ZNF135, ZNF320, ZNF333, ZNF385B, ZNF395, ZNF451, ZNF471, ZNF503, ZNF655, ZNF664, ZNF684, ZNG1A, ZNG1B, ZNG1E, ZNG1F, ZNRF3, ZSCAN18
